Paper: PMC7709428
Source: Rummagene, which extracts columns of genes from supplementary tables. Genes are given as human symbols even where the study used another organism, and not in the table's order.

Column: 12885_2020_7676_MOESM5_ESM.xls-spot_10-Unnamed_2
Caption: S1. The list of identified proteins and corresponding peptides is shown in Supplementary Table **S2**  Additional file 5: Supplementary Table S2. List of proteins and peptides identified by mass spectrometric analysis from immunoreactive protein spots
Genes (9): ALDOA, ALDOB, CA1, CTSD, ECH1, HBB, IGLL5, PLEC, PSMA4

Column: 12885_2020_7676_MOESM5_ESM.xls-spot_11-Unnamed_2
Genes (10): ANXA1, CA1, CA2, CTSD, FLNB, HAGH, HBB, IGLL5, PGAM1, PLEC

Column: 12885_2020_7676_MOESM5_ESM.xls-spot_12-Unnamed_2
Genes (12): AK2, ALDOB, ANXA1, CA1, CA2, ECH1, HAGH, HBA1, HBB, HSPD1, IGLL5, PLEC

Column: 12885_2020_7676_MOESM5_ESM.xls-spot_17-Unnamed_2
Genes (5): ALDOA, ALDOB, CAT, LTF, OTC

Column: 12885_2020_7676_MOESM5_ESM.xls-spot_20-Unnamed_2
Genes (9): ACAT1, ADH1B, ALDOA, ALDOB, GPI, HAO1, LTF, MDH2, PGK1
